Paper: PMC12267503
Gene lists read by software from the paper's tables and supplementary files (Rummagene). Names were converted to human gene symbols, whatever the organism studied; row order is not kept.

Column: 41598_2025_4012_MOESM1_ESM.pdf-0-ABCC9
Genes (34): FBN1, APOE, CSRP3, LAMA2, TNNC1, SGCG, LDLRAP1, VCL, JAG1, MYH11, TBX20, CBL, PRDM16, NEXN, NRAS, KCNJ5, SMAD4, SCN1B, MAP2K1, DTNA, TGFB3, GJA5, TRIM63, MYLK, COL5A2, HCN4, ACTC1, ANKRD1, KCNE1, SCO2, FKTN, CACNB2, DOLK, RANGRF

Column: 41598_2025_4012_MOESM1_ESM.pdf-0-ABCG5
Genes (34): TGFBR1, PCSK9, KCNE2, ACTN2, TBX3, FXN, LMF1, BAG3, EFEMP2, LAMA4, MAP2K2, KCNJ8, CALM1, SCN2B, APOA4, RBM20, HFE, TNNI3, FBN2, COX15, SDHA, JPH2, CBS, SHOC2, CTF1, ZBTB17, MYLK2, PRKAG2, SNTA1, MYH6, DPP6, TRPM4, NKX2-5, GLA

Column: 41598_2025_4012_MOESM1_ESM.pdf-0-ABCG8
Genes (33): KCNQ1, DES, ELN, CALR3, HRAS, CETP, TGFBR2, GAA, CREB3L3, JUP, NODAL, RYR1, LAMP2, MYH7, APOA5, FHL1, TNNT2, TBX5, MIB1, SCN3B, ZHX3, LMNA, MYO6, PDLIM3, GPD1L, PRKAR1A, KCNE3, BRAF, AKAP9, DSC2, SOS1, SLC25A4, TTN

Column: 41598_2025_4012_MOESM1_ESM.pdf-0-ACTA1
Genes (34): MYL2, LPL, KCNA5, DMD, TCAP, FHL2, SGCB, ALMS1, NOTCH1, TMEM43, PTPN11, PKP2, CAVIN4, KLF10, KCNH2, RYR2, APOB, GATAD1, CACNA1C, EMD, TPM1, SREBF2, CASQ2, TTR, SCN4B, HSPB8, GPIHBP1, COL3A1, LDB3, DSG2, SLC2A10, MYOZ2, CRELD1, ZIC3

Column: 41598_2025_4012_MOESM1_ESM.pdf-0-ACTA2
Genes (32): CACNA2D1, PLN, GCKR, SALL4, MYL3, KCND3, HADHA, LDLR, COL5A1, NPPA, TGFB2, DNAJC19, LTBP2, ANK2, CRYAB, RAF1, SGCD, APOC2, FKRP, SCN5A, CAV3, DSP, TRDN, ILK, MYPN, SMAD3, MYBPC3, KCNJ2, KRAS, TMPO, TXNRD2, EYA4
